Gene lists read by software from the paper's tables and supplementary files (Rummagene). Names were converted to human gene symbols, whatever the organism studied; row order is not kept.

Genes (9): IL10, GCLC, GCLM, IL1B, NQO1, GAPDH, IL4, IL6, HMOX1
Column: OMCL2020-3050971.nxml--Gene
Caption: included Nrf2, IL-1β, IL-4, IL-6, IL-10, TNF-α, TGF-β, HO-1, NQO1, GCLC, GCLM, and GAPDH (**Table 2**)  Primer sequences used for qRT-PCRNrf2IL-1βIL-4IL-6IL-10TNF-αTGF-βHO-1NQO1GCLCGCLMGAPDH

Paper: PMC7238335
